Paper: PMC12376557
Gene lists read by software from the paper's tables and supplementary files (Rummagene). Names were converted to human gene symbols, whatever the organism studied; row order is not kept.

Column: ADVS-12-e02931-s001.pdf-0-ATP6V1C2
Genes (13): ATP6V0A1, ATP6V0A2, ATP6V0A4, ATP6V0C, ATP6V1D, ATP6V1E1, ATP6V1E2, ATP6V1F, ATP6V1G1, ATP6V1G2, ATP6V1G3, ATP6V1H, TCIRG1

Column: ADVS-12-e02931-s002.xlsx-Sheet1-Unnamed_9
Genes (1228): AAMP, AARS1, ABCC1, ABCC4, ABCE1, ABCF2, ABCG2, ABHD17A, ABRAXAS2, ACAA1, ACACA, ACBD3, ACBD5, ACLY, ACSL1, ACSL4, ACTB, ACTBL2, ACTL6A, ACTN1, ACTN4, ACTR2, ACTR3, ADAM10, ADAM17, ADAM9, ADCY3, ADCY7, ADD1, ADGRG1, ADGRG6, ADGRL1, ADI1, ADNP2, ADRM1, AFF1, AFF4, AFG3L2, AHCTF1, AHCYL1, AHNAK, AIFM2, AKR1B1, ALCAM, ALDH3A2, ALDOA, AMOTL1, AMOTL2, ANAPC1, ANAPC5, ANAPC7, ANKIB1, ANTXR2, ANXA1, ANXA2, ANXA5, AP2A1, AP2B1, AP2M1, AP2S1, APIP, APP, APRT, ARCN1, ARF1, ARHGEF5, ARL4C, ARMC1, ARMC6, ARPC3, ARPC4-TTLL3, ARPC5, ARVCF, ASCC3, ASXL1, ASXL2, ATG101, ATP11A, ATP13A3, ATP1A1, ATP2A2, ATP2B2, ATP2C1, ATP5F1A, ATP5F1B, ATP6V0A2, ATP6V1A, ATP6V1C1, ATP6V1E1, ATP6V1G1, ATXN10, ATXN3, AXL, B9D1, BAG1, BAG5, BAG6, BAIAP2L1, BANF1, BASP1, BAZ1B, BAZ2A, BCAP31, BCAT2, BCL10, BCL2L1, BDP1, BID, BIRC6, BLOC1S1, BORCS5, BPTF, BRCC3, BRK1, BSG, BTBD2, BTF3, BTN2A1, BTRC, BUD23, C2CD3, CA9, CACYBP, CAD, CAMK2G, CANX, CAPRIN1, CASK, CAV1, CAV2, CAVIN1, CAVIN3, CBX1, CBX3, CBX5, CCAR1, CCDC138, CCDC186, CCDC50, CCND2, CCT2, CCT5, CCT7, CCT8, CD151, CD276, CD320, CD44, CD46, CDC123, CDC42SE1, CDC45, CDC50A, CDCP1, CDH1, CDIP1, CDK1, CDK11B, CDK4, CDK5RAP2, CDK6, CDYL, CENPB, CENPF, CENPU, CEP290, CEP55, CETN3, CFAP251, CFL1, CGN, CHCHD1, CHCHD3, CHD4, CHEK1, CHERP, CHIC1, CHIC2, CHP1, CHPF, CHUK, CIT, CKAP5, CLDN12, CLINT1, CLP1, CLTA, CLTB, CLTC, CLUH, CMIP, CMPK1, CNNM3, CNNM4, CNP, COL17A1, COPA, COPB1, COPS5, CPNE1, CPNE3, CPNE8, CPSF3, CRABP2, CREM, CRY2, CSDE1, CSNK1A1, CSNK1E, CSNK1G2, CTDSP1, CTNNA1, CTNNB1, CTNNBL1, CTNND1, CTR9, CTSD, CUL1, CUL2, CUL3, CUL4B, CUL5, CXADR, CYB5R3, CYP4F11, CYP51A1, CYRIB, DAD1, DAG1, DAZAP1, DCAF7, DCAKD, DCPS, DCTN4, DDB1, DDI2, DDIT4, DDX17, DDX18, DDX21, DDX3X, DEK, DESI2, DHCR24, DHFR, DHX9, DIP2B, DLG1, DNAJA1, DNAJA2, DNAJB11, DNAJC13, DNAJC19, DNMT1, DPF2, DPM1, DRG1, DSG2, DSP, DST, DTX2, DUSP14, DUT, DYNLL1, EAPP, EDF1, EEA1, EEF1A1, EEF1D, EEF1G, EEF2, EHD1, EHMT1, EIF1AY, EIF2B1, EIF2S2, EIF2S3, EIF3B, EIF3C, EIF3D, EIF3E, EIF3G, EIF3H, EIF3I, EIF3M, EIF4A3, EIF4G1, EIF5A, EIF5B, ELAC2, ELFN2, ELL3, ELOC, ELP2, ELP3, EMB, ENO1, ENTR1, EP400, EPB41L2, EPB41L4B, EPCAM, EPN3, EPRS1, EPS15, ERBB2, ERBB3, ERBIN, ERCC6, ERGIC2, ERH, ERMP1, ESYT1, EWSR1, EXOSC8, EXPH5, EZR, F2RL1, FAF2, FAM111A, FAM120A, FAM171A1, FAM234A, FANCD2, FANCI, FARSA, FASN, FAT2, FBL, FDPS, FGFR4, FHL2, FIS1, FLG, FLNA, FLNB, FLOT1, FLOT2, FRMD5, FRRS1, FRYL, FUNDC1, FUNDC2, FXR1, FXR2, FYCO1, G3BP2, GABARAPL2, GAPDH, GART, GCC2, GCN1, GDAP2, GDPD3, GFUS, GGCT, GLTP, GLYR1, GNA11, GNAI1, GNAI2, GNAI3, GNAS, GNB2, GNE, GNG12, GNG5, GNS, GOLGA2, GOLGA7, GPAA1, GPRC5C, GPS1, GSDME, GSN, GSS, GSTP1, GTF2A1, GTF2A2, GTF2H3, GTF3C1, GTF3C3, GTF3C4, H1-0, H1-4, H2AC20, H2AC4, H2AJ, H2AX, H2AZ1, H2BC11, H3-3B, H4C13, HARS2, HAT1, HDAC1, HDAC2, HDLBP, HEATR1, HECTD1, HELLS, HERC2, HGS, HIF1A, HIP1, HK1, HLA-A, HMCES, HMCN1, HMGCR, HNRNPA0, HNRNPA2B1, HNRNPA3, HNRNPD, HNRNPF, HNRNPH3, HNRNPK, HNRNPM, HNRNPR, HNRNPU, HNRNPUL1, HPCAL1, HSD17B4, HSP90AA1, HSP90AB1, HSPA1B, HSPA4, HSPA5, HSPA8, HSPB1, HSPD1, HSPH1, HTRA2, HUWE1, IDH1, IDI1, IFNGR1, IFTAP, IGF2BP2, IGF2R, IL18, ILRUN, IMMT, INF2, INSR, INTS7, IPO5, IPO7, IQGAP1, IQGAP3, IRAK1, ITCH, ITGA2, ITGA6, ITGB1, ITGB4, ITPR3, ITPRIPL2, JAK1, JOSD1, JUNB, JUP, KARS1, KCMF1, KCNN4, KCTD10, KCTD12, KCTD5, KDM1A, KDM2A, KEAP1, KIF20A, KIF23, KIRREL1, KLHDC10, KMT2A, KPNA2, KREMEN2, KRT14, KRT15, KRT16, KRT17, KRT18, KRT2, KRT5, KRT6A, KRT8, KTN1, LAGE3, LAMB3, LAMTOR1, LAPTM4A, LARP4B, LARS1, LARS2, LAT2, LDAF1, LDHA, LDHB, LDLR, LGALS8, LIN7C, LMAN2, LMBRD1, LMNB1, LRBA, LRP8, LRSAM1, LSM5, LSR, MACC1, MACROH2A1, MACROH2A2, MAD2L1, MAGEA12, MAGEA2, MAGEA3, MANEAL, MAP2K1, MAP2K3, MAPRE1, MARCKS, MARK2, MARK3, MARVELD3, MATR3, MBD5, MCM3, MCM6, MCM7, MCMBP, MDH1, MEAF6, METAP2, METTL16, MFAP3L, MFN1, MFN2, MFSD1, MFSD8, MGA, MGRN1, MGST2, MIB1, MIF, MINK1, MIS18BP1, MNAT1, MORC3, MORF4L1, MOV10, MPDU1, MPRIP, MPZL1, MPZL2, MRE11, MRPL27, MSH6, MSI2, MSN, MT2A, MTA1, MTA2, MTA3, MTCH2, MTHFD1, MTREX, MTX1, MYBBP1A, MYH9, MYL6, MYO1B, MYO1D, MYO6, MYOF, NAA50, NACA, NAE1, NAMPT, NAPA, NCAPD2, NCAPD3, NCAPG, NCBP1, NCKAP1, NDFIP1, NDFIP2, NDRG1, NDUFA8, NECTIN1, NEDD4L, NEDD8, NEK6, NEURL1, NEURL4, NFKB2, NGLY1, NIBAN2, NIT2, NME1-NME2, NOL11, NOMO3, NONO, NOP56, NOTCH3, NPLOC4, NPM1, NQO1, NR2F1, NRAS, NSD2, NUB1, NUCLEOLIN, NUFIP2, NUMA1, NUP107, NUP153, NUP160, NUP188, NUP205, NUP210, NUP214, NUP43, NUP54, NUP58, NUP88, NUP93, NUP98, OCLN, OGFOD1, OGFR, OGT, OLA1, OLR1, OPA1, OSGEP, OSTM1, OTUD1, OTUD5, OTULIN, PAAF1, PABPC1, PABPC4, PACSIN3, PAICS, PATJ, PAWR, PBK, PCBP1, PCGF2, PCM1, PCNA, PCNX3, PDCD11, PDCD6IP, PDE12, PDPK1, PDS5A, PDZD11, PEDS1, PEX1, PEX3, PFDN1, PFDN2, PFKFB3, PFKP, PFN1, PGAM1, PGK1, PHB1, PHF2, PHGDH, PHLDA3, PHLDB2, PI4K2A, PIAS2, PIBF1, PICALM, PIEZO1, PIP5K1A, PIP5K1C, PKM, PKP2, PKP4, PLAA, PLAAT3, PLCXD1, PLD2, PLEC, PLEK2, PLEKHA7, PLEKHB2, PLLP, PLPP2, PLS3, PLXNB2, PML, PMM1, PMVK, PNPLA6, POLD1, POLD2, POLR1A, POLR1B, POLR2A, POLR2H, POLR3A, POLR3F, POM121C, POTEF, PPCS, PPIH, PPL, PPP1CA, PPP2R1A, PPP4C, PRDX3, PREP, PRKAR1A, PRKCH, PRKDC, PRMT1, PRPF19, PRPF6, PRPF8, PRRG4, PRXL2B, PSMA1, PSMA2, PSMA4, PSMA7, PSMB3, PSMB5, PSMB6, PSMC1, PSMC3, PSMC4, PSMC6, PSMD1, PSMD10, PSMD11, PSMD2, PSMD4, PSMD6, PSMD8, PSME2, PSME3, PSTPIP2, PTBP1, PTBP3, PTGES3, PTK7, PTMA, PTOV1, PTPRK, PTRH2, PUF60, PURB, RAB10, RAB11FIP1, RAB11FIP5, RAB13, RAB14, RAB18, RAB1B, RAB21, RAB23, RAB2A, RAB33B, RAB35, RAB3GAP2, RAB5C, RAB7A, RABAC1, RABGEF1, RAC1, RAC2, RACGAP1, RAD18, RAD21, RAD23A, RAE1, RAI14, RAN, RANBP2, RAP1B, RBBP4, RBBP7, RBCK1, RBM22, RBM47, RBMS1, RBMX, RC3H2, RCBTB1, RCC2, RCOR1, RDH11, RDX, RECQL, RECQL5, REEP4, REPIN1, RER1, RERE, REXO2, RFPL4A, RFWD3, RHOA, RHOD, RIOX2, RMDN2, RNF114, RNF13, RNF149, RNF167, RNF168, RNF19B, RNF20, RNF213, RNF31, RNF5, RPA1, RPL10, RPL10A, RPL11, RPL13, RPL15, RPL17, RPL18, RPL18A, RPL19, RPL22, RPL23, RPL24, RPL26L1, RPL28, RPL30, RPL34, RPL35, RPL35A, RPL38, RPL4, RPL5, RPL7, RPL7A, RPL8, RPL9, RPLP2, RPN1, RPS10, RPS11, RPS12, RPS13, RPS17, RPS18, RPS19, RPS2, RPS20, RPS21, RPS23, RPS25, RPS27, RPS27A, RPS28, RPS3, RPS3A, RPS7, RPS8, RRAS, RRAS2, RRM2, RSF1, RTCB, RTN4, RUVBL2, S100A10, S100A11, S100A13, S100A14, S100A16, S100A2, S100A6, SACK1B, SACK1H, SAE1, SAR1A, SARS1, SBDS, SCAF1, SCAMP1, SCAMP3, SCAMP4, SCARB1, SCD, SCO1, SCRIB, SDC1, SDC4, SDCBP, SDHA, SEC22B, SEC23IP, SEC31A, SEC62, SEH1L, SELENOI, SEMA4B, SEPTIN9, SERINC1, SERINC2, SERPINH1, SET, SETBP1, SF3A1, SF3B1, SF3B2, SF3B5, SFN, SFT2D2, SGTA, SH3BGRL3, SHARPIN, SIN3A, SKIC8, SLC12A2, SLC12A6, SLC12A9, SLC16A13, SLC16A3, SLC17A5, SLC18B1, SLC19A1, SLC1A5, SLC20A1, SLC25A11, SLC25A5, SLC25A6, SLC26A2, SLC26A6, SLC29A1, SLC2A1, SLC2A3, SLC35A2, SLC35E1, SLC38A1, SLC38A2, SLC38A5, SLC39A10, SLC39A14, SLC3A2, SLC44A2, SLC4A7, SLC52A2, SLC5A3, SLC6A11, SLC6A6, SLC6A8, SLC7A5, SLCO3A1, SLCO4A1, SMARCA4, SMARCA5, SMARCC1, SMARCC2, SMARCD2, SMC1A, SMC6, SMCHD1, SMIM14, SMN2, SMPD4, SNAP23, SNF8, SNRNP200, SNRPA1, SNRPB, SNRPC, SNU13, SNX3, SNX33, SON, SPART, SPECC1, SPOP, SPSB2, SPTAN1, SPTBN1, SPTLC1, SQLE, SQSTM1, SRGAP1, SRP14, SRP68, SRP72, SRSF1, SRSF3, SRSF7, SSB, SSBP1, SSH3, SSRP1, STAG2, STAM, STAM2, STARD3NL, STAT1, STAT3, STEAP3, STT3A, STX10, STX11, STX3, STX4, STX8, STXBP1, STXBP3, SUB1, SUFU, SUMO2, SUMO3, SUN1, SUPT6H, SYNCRIP, SYNGR2, SYNJ2BP-COX16, TAB1, TAB3, TACSTD2, TAF5L, TBC1D15, TBC1D23, TBCA, TBCB, TBL2, TBL3, TCEAL4, TCOF1, TCP1, TELO2, TEP1, TEX10, TFAM, TFRC, TGFA, TGFBR2, THBS1, THOC3, THOC6, TIMM8A, TIMM8B, TIPRL, TJP1, TJP2, TKT, TM7SF3, TM9SF2, TMEM106C, TMEM127, TMEM161A, TMEM171, TMEM192, TMEM230, TMEM237, TMEM248, TMEM265, TMEM33, TMEM45A, TMEM51, TMEM59, TMEM63B, TMEM87A, TMEM9, TMPO, TMSB4X, TMUB1, TNFAIP1, TNFRSF10A, TNFRSF10B, TNFRSF12A, TNK2, TNPO1, TNPO2, TOLLIP, TOM1, TOM1L2, TOMM20, TOMM40, TOP1, TOP2A, TOP2B, TOX4, TP53, TPD52, TPD52L2, TPI1, TPM3, TPP2, TPR, TRAF2, TRAF3, TRAF7, TRAFD1, TRAPPC13, TRAPPC5, TRERF1, TRIM14, TRIM27, TRIM29, TRIM32, TRIM33, TRIM41, TRIM44, TRIM59, TRIP12, TRMT112, TRRAP, TSG101, TSLIG3B, TSN, TSNAX, TSPAN10, TSPYL1, TTF2, TTLL12, TUBA1B, TUBA1C, TUFM, TXN, U2AF2, UBA6, UBAP1, UBASH3B, UBE2A, UBE2C, UBE2E1, UBE2E3, UBE2G2, UBE2H, UBE2K, UBE2L3, UBE2M, UBE2N, UBE2O, UBE2R2, UBE2T, UBE2V1, UBE2V2, UBE3A, UBR4, UBR5, UBXN6, UBXN7, UCK2, UGDH, UHRF2, UIMC1, UNC45A, UNG, UPF1, UQCRC2, URB1, USP14, USP19, USP20, USP22, USP24, USP25, USP28, USP33, USP34, USP36, USP4, USP42, USP7, USP9X, UTP4, UTRN, UXT, VAMP2, VAMP8, VANGL1, VASN, VAT1, VCP, VDAC2, VDAC3, VPS16, VPS29, VPS37A, VPS39, VPS45, VTI1A, WDFY1, WDR12, WDR43, WDR44, WDR45B, WDR5, WDR6, WDR74, WDR75, WLS, WRAP73, WWC1, XRCC5, XRCC6, YARS1, YBX1, YBX3, YWHAB, YWHAE, YWHAQ, YWHAZ, ZC3HAV1, ZDHHC20, ZDHHC5, ZFYVE28, ZMYM2, ZMYM3, ZNF207, ZNF280C, ZNF407, ZNF451, ZNF618, ZNF623, ZNRD2, ZZEF1
